Paper: PMC4101830
Gene lists read by software from the paper's tables and supplementary files (Rummagene). Names were converted to human gene symbols, whatever the organism studied; row order is not kept.

Column: 1471-2407-14-244-S9.xlsx-S8_Top_46_Valid-Unnamed_0; 1471-2407-14-244-S10.xlsx-S9_Weighted_Voting_Valid-Unnamed_0; 1471-2407-14-244-S5.xlsx-S4_Weighted_Voting_Singh-Unnamed_1; 1471-2407-14-244-S4.xlsx-S3_Top_46_Shared_Gene_Set-Unnamed_1; 1471-2407-14-244-S4.xlsx-S3_Top_46_Shared_Gene_Set-Unnamed_10; and 4 more
Caption: datasets as described in Additional files 1, 2, 3, 4, 5, 6, 7, 8, **9**  Additional file 9: Table S8Fully normalized cDNA expression data (Lapointe et al.) for the ranked set of top 46 genes for the 28 specimens in the Lapointe et al. validation dataset  Click here for file
Genes (45): SP100, DPP4, ATXN3, MUC1, ATP1A2, ALDH1A2, RALB, GAS2, XPO6, PAGE4, CCPG1, CEP112, CYP1B1, FOLR1, PSCA, EPHX2, SNCG, PTN, JUN, TGM4, PDZRN3, CASR, ADAM9, AKT3, FOS, DPT, HOXC6, PDK3, ACP3, TMEM158, GPR161, ASCC3, TES, IQCK, PKP2, LYPLA2, PAEP, IER2, IGF1, TTK, GADD45B, POLR2K, PLIN2, SMAD4, SCAMP1

Column: 1471-2407-14-244-S3.xlsx-S2_Top_1000_Yu-Unnamed_1
Caption: We identified **3**  Additional file 3: Table S2Fully normalized RNA expression data (Yu et al.) for the top 1000 most informative genes [500 genes with the most positive Sx (non-aggressive) and 500 genes with the most negative Sx (aggressive)] for 58 specimens in the Yu et al. dataset. Genes are ranked by decreasing informational content (|Sx|)  Click here for file
Genes (723): TOP1, ALDH1A2, DDX18, IRF4, GSN, ZNF516, DLG1, RAD21, NID2, MPPED1, ATP8A1, BBC3, RBP4, N4BP2L1, FADD, PIK3R3, ANXA4, PLP1, FBLN2, GDPD5, RAB3GAP1, HOXA11, ASMTL, YJU2B, SERPINE2, RCE1, FAM13A, DLGAP1, SPRY1, UBE2N, SPTBN2, LGALS1, ABCA4, CMTR1, PPP1CA, EXPH5, CEP68, SHC2, SIGLEC7, TOMM40, SFRP1, ZNF185, CHIT1, HSPA8, INTS1, LCN2, TCF3, CADM3, CAP2, ATP10A, PRSS23, PLA2G5, PMS2, ARL6IP5, FBLN1, MTMR9, TM9SF4, SRGAP2, EPB41L2, MICU1, ACOX1, CEP112, AHCYL1, DDC, RANBP1, HLA-DOB, GTF2H2, PPP1R12B, DNAJC2, ASIC1, IFNA4, BTN3A1, RARRES2, CYP1B1, DPP4, MDN1, PDK1, RPE, TAP1, TATDN2, ATXN1, FMNL1, MYOM2, TES, BAX, CEBPG, COL18A1, ESYT1, RLF, PSMB9, PIAS2, ZNF148, PRKCH, TULP3, SLA, CAMK2G, PFAS, SAG, HBE1, MPHOSPH9, ENSA, FASLG, FBXL7, TRIM13, DBN1, KCNB1, MAP3K8, MPHOSPH8, SMAD4, TRAPPC10, HSD17B6, TRIM31, HOXC11, GLRA2, FOLR1, ARHGDIA, NCR1, LSM7, TMEM131L, SHMT1, PTPRU, AKT3, LUM, SLITRK2, SYN2, PTPN4, SCRIB, FZD9, RBP1, IGF1, BRD2, SMN1, PITPNB, STMN2, SCG5, PLIN2, SLF2, MAP3K3, TCN2, GNG7, PRKAR1A, NR0B1, MED7, ESR2, TSPAN6, GORASP1, IGFBP4, BTBD2, TRO, PCDH8, POLR2H, UNC13A, PDLIM4, PITX2, TERF2IP, CRY1, RASGRF1, RBMS3, PAM, RPS6KA1, ARHGAP1, GNAI3, GARRE1, ACOX2, IER2, TTC39A, RYR2, STX16, MAST4, SBSPON, TEK, COL3A1, IQSEC3, OLFM1, AGTR1, G6PD, BID, TMPO, ELANE, FGF7, ALDH2, CD72, MTMR1, ADAR, TCEAL1, PIK3C3, C7, TNC, ITGAM, DUSP3, EPAS1, SPOCK3, ATP6V1F, ISLR, TRAF3IP2, ARPC5, AATF, IGSF6, EDA, CCNF, PTK2, PRKCA, S100A10, SPRED2, FN1, ARHGEF4, ANO3, TRIM24, CEP164, GNG5, RGN, HTRA1, MSMB, MEF2C, CASR, FEZ1, SMG5, MRPL28, GGH, GAS2, RASGRP3, GCOM1, EML2, MUC1, EPOR, ZNF76, UGT2B11, TLX1, SPTB, IRF9, ATXN3, ADAM9, IDO1, PLAAT4, PLN, APAF1, TBCA, YTHDC2, ST13, FAH, ZNF140, ABCB9, CCL5, KLF1, FZD2, WASL, IRF7, GREM1, SPEN, TLR5, RCOR1, ASB9, CREB3L1, ST8SIA1, CPNE3, HOXC6, DKC1, KAT7, DNASE1L1, DUSP1, FOXK2, ERH, ADGRL2, PTN, S100A11, ZNF263, GH2, NPY5R, TRIP13, SPOUT1, SLC15A1, DAZ2, UBL3, NR4A2, EFNA3, NTS, RAP1A, ACVR2A, CA5B, PTBP1, PRPF3, FAM53B, RFPL3, SUZ12, MRPL49, POSTN, SAMHD1, SPECC1L, KBTBD11, RASSF8, SPARC, TYRO3, PLIN3, KLF7, FGD1, EPHA7, NPC2, PLXNC1, TOP6BL, APOC1, AK2, SP1, AP4S1, STARD3, NSA2, TTK, CLIC2, TNXB, PMAIP1, HCN4, TGM4, POLG2, SERPINB2, UGT2B4, UBE2I, ZFYVE16, WIPI2, YY1, COL6A1, FNBP1L, CALM1, KRT7, DOCK4, NREP, CDKN1C, MMP23B, KIR2DL4, ACHE, RNASEH1, APC, ZBTB22, KITLG, NR2F2, PUF60, PTPRS, GAK, RBMS1, RDX, CHD5, HMG20B, PCDHGC3, EIF3B, MSR1, UGCG, MYT1, LAMB1, EPHB1, FABP4, UBXN8, SLC25A44, DDX27, TCF21, COL1A2, SPOCK2, TARBP1, HLF, HDDC2, GNG11, PTGES, PSMA7, EAPP, KNG1, DHX57, CTSE, XPO6, PDGFRA, CCNG1, CDH12, SLC25A12, PAGE4, ISL1, NAP1L1, MINAR1, CEACAM7, CUX1, CRLF3, DTX4, TRIO, KLK3, ZNF22, ITPR1, TMEM11, NPY, MNAT1, KDM1A, POGZ, SH2D1A, HADH, ZBTB39, PAMR1, RUVBL1, GYG1, DDX21, FKTN, IL11, MMP16, KDM5C, NDN, FGF4, LANCL1, PPP2R1B, PTGER4, ECD, SMG6, ACAP1, USP14, NELFA, TLR2, RAD9A, OR2H1, CD160, PDGFRL, GADD45B, ANXA1, SH3BGRL, SSX2, CCDC85B, BNIP2, PSMF1, GSE1, CAPNS1, OAS2, HSD17B3, PRPF31, IGFBP5, NKX3-1, PPFIBP1, VAMP2, PSKH1, PCBP2, TCOF1, YWHAB, SIPA1L3, MBP, COPS2, MUSK, ARHGEF16, KDM2A, DAAM2, BEAN1, POM121, SRD5A2, ZNF189, GNAS, TNKS, AMPD1, RAB22A, TACR3, PGRMC1, TMEM158, L3MBTL1, TSC22D2, SGK1, SV2B, PPP6R1, GCA, RBPMS, MNT, MEIS1, ENPP1, RBCK1, VEGFD, GLRB, CETP, NPAS2, WBP2, CNTN6, PCDH9, STX11, CHKA, PLCB4, ZCCHC24, HS3ST1, RAP2A, ALG3, DIAPH1, TGIF2, GUCA2A, TAF1, SLAMF1, ATF2, CYP19A1, MGAT5, ALMS1, IRS2, DYRK1A, CDK17, ATP6V1C1, ATP5F1A, RHOH, CYP4F3, NUDT3, RAB11FIP2, QDPR, IMPA1, IL18R1, RELA, CXADR, TRIM14, ZC3H13, UBR4, DNAJC16, TSC2, RREB1, NEBL, SNAP23, P2RX5, ANGPT1, ABCF1, WASF1, ERCC5, IDH3B, FBN1, UGT2B7, SNAPC5, MORF4L2, DNM2, SNN, AR, UBE2L6, SKP2, BRAF, CGGBP1, NECTIN3, CD99, IPCEF1, TGFB1I1, PSG9, SYNJ1, ZNF318, MAP2K5, CCPG1, SSX2IP, TMEM109, DNAAF9, RBM34, CCS, GALNT3, CDIPT, RPS6KA3, TNFAIP1, AKAP9, CYB5B, HLA-DQA1, USP22, GPR161, SLC1A3, C5, ZBTB11, KEL, SRGAP3, RGS19, SCAMP1, WHAMM, ETV6, FDFT1, HPS1, CTBP2, PDE2A, SRPX, ATXN2L, NCOR2, NEU3, NBR1, HTR2C, ELOVL6, NAP1L3, FAIM2, CPSF1, LAMP3, CD83, GSTM5, GATA3, FGFR3, ACVR1B, FOXG1, MRPL33, TP53I3, DLGAP5, KCNMB1, SERPINH1, IL2RG, PNLIPRP2, ZNF101, ARHGEF12, ADAM23, CSNK1D, MED14, TFAP2C, HLTF, IGBP1, NDUFS4, GZMA, LLGL2, PTGS1, IL6R, MPHOSPH10, SERBP1, LAMA4, UST, HLA-DQB1, CRHR2, XRCC3, ITGB5, SP100, GJA4, CDKL2, AIP, YIPF2, CCL18, CHN1, KLK2, KCNS1, ELOC, ARFGEF2, TNR, BTRC, SLC6A7, CTH, QRICH1, POLR2K, PARP2, FST, EPHX2, AP1B1, SHH, PARVB, TRRAP, RALB, ACP3, GPNMB, ADAM10, PAEP, ORC4, RFX3, POP7, SNRNP35, PTPRJ, IQCK, PIK3CD, PLCH1, ABCC6, ASCC3, PDK3, BOLA2, PKP2, NDUFA6, ARSL, ZNF510, SUSD6, HDGF, DNAJC4, GGCX, ACVRL1, ZG16, UBE2V2, HTR1D, IL27RA, ZNF629, LLGL1, RAP2B, ZMYND11, GRIK2, IGFBP7, DENND4B, TNNT3, LSM4, DCBLD2, RAB13, PPP1R3C, CDSN, DZIP1, RNF40, KCNV2, RAB6A, FBP2, FCER2, CA11, CDHR1, NEK9, HSPB6, PARG, GRAMD4, CHMP2B, MMP12, TOPBP1, THBS1, ZNF32, BTN3A3, ARF5, KRT20, RAP1GDS1, PDZRN3, MAP3K11, UBE2S, PNPLA2, MTHFS, PRKN, STXBP3, CD1C, PALLD, PSMD7, P4HA2, CDH1, CRTAM, LRRC41, PYROXD1, VGLL4, MINK1, UGP2, RAD52, PRKCD, ABCG2, EBAG9, PELO, POU5F1, CXCL12, ACTR1A, MATR3, ERBB3, TAPBP, CEMIP, GRB7

Column: 1471-2407-14-244.pdf-2-Unnamed_0
Genes (5): SMAD4, TP53, SOX9, SPP1, SYP

Column: 1471-2407-14-244.pdf-5-Unnamed_0; 1471-2407-14-244.pdf-6-Variable
Genes (26): SYP, CD34, SMAD4, CD44, IQCK, SOX9, ALDH1A2, ACP3, CHGA, PTEN, PLIN2, CASR, HES6, SPP1, HMMR, HYAL1, PAGE4, GADD45B, CCPG1, MAP4K4, CHMP1A, ENO2, ADAM9, HOXC6, IGF1, HAS2

Column: 1471-2407-14-244-S2.xlsx-Table_S1_Top_1000_Singh-Unnamed_1
Caption: three publicly available PCa gene expression profiling datasets as described in Additional files 1, **2**  Additional file 2: Table S1Fully normalized RNA expression data (Singh et al.) for the top 1000 most informative genes [500 genes with the most positive Sx (non-aggressive) and 500 genes with the most negative Sx (aggressive)] for 21 specimens in the Singh et al. dataset. Genes are ranked by decreasing informational content (|Sx|)  Click here for file
Genes (724): CYP1B1, FMOD, SLC39A8, FOLR1, CA2, GPR161, ANKS1A, LOXL2, CEACAM1, GRIN2B, LMAN1, NUDT3, E2F6, ELK4, IDE, METAP1, TFAP2C, SAP30, TSC22D1, ACP3, CD24, KIF5A, KLRB1, DRC3, FOXO1, ST3GAL5, UFL1, CYP24A1, HTR1B, STMN2, CAP2, BMP6, HMGCS2, CSNK2A1, GCNT1, SLC11A2, PDGFA, ZNF273, NEK3, NKX2-1, SLC33A1, CCNT2, DEPP1, F5, CYP27A1, C1orf216, ESM1, PTPN2, RASGRP1, PPP1R3D, PALM2AKAP2, MUC7, CUL2, RBM8A, ADAM10, MAP3K12, LSM2, VCAN, KLF4, MTAP, RAD51C, NUDT13, COL1A2, HLX, EHBP1, PDCD4, GAS2, PASK, DIAPH1, FRY, DNM2, WASF3, ATG12, TSR2, GYS2, CYP3A5, AKT3, CYP3A7, IQCK, SMAD4, MEF2C, BCL7A, PCNX1, HSPA4L, THY1, WIF1, SMPDL3B, PRKDC, CCPG1, ITPR1, COMP, SCAMP1, FGF9, IFNA5, KRT15, KL, IL13RA1, CTSO, CLP1, FMO3, MMP13, RLN2, APOE, CD44, SOX9, WFDC2, FOSB, KIAA1549L, MGLL, SGK1, PYGO1, HADH, CCR8, EP400, FXYD1, ELN, EEF1A2, TGIF1, FSCN1, GEMIN4, SLC14A1, ZFP37, TYRO3, PKP2, MRPL30, AOC3, ST8SIA3, PCDHB11, LIN37, ST6GAL1, TRRAP, PTPRN2, SCARB2, CEP112, YWHAZ, ASCC3, MITF, CAND1, ADGRB3, NOTCH4, CFI, DTX4, RDX, FLNC, AKAP11, HEXA, IL10RB, G6PC1, NAV3, DHX8, ANGEL2, FAM8A1, SNRPE, TATDN2, ITGB3BP, LGR5, NLRP1, SEMA3A, GHR, FAM107A, ZNF185, MAOB, MIA2, CDKN1B, CHL1, ZNF365, TMEM8B, ZFR, PAEP, IL1R1, AP3S2, EMP2, TBC1D30, IER3, RAP1GAP, WDR47, TLE4, SELL, HBEGF, VPS9D1, SIN3B, MYLK, LSM14A, ATXN3, BMPR1A, EIF1B, DYRK2, APOD, EFR3A, GRB10, SGCD, ITPRID2, MMP17, RASSF7, MYH10, NCK2, DPY19L4, PRPF3, CLK3, CDC23, COPE, GGT1, TCF7, RHOBTB1, LTN1, SLC6A8, REPS2, SLC29A1, DNAJB4, GRB2, PRMT2, CRYGC, MT2A, ACTA2, LAMA2, ABCC5, DCAF11, ALOX15B, TMEM63A, NAMPT, UGT1A1, FKBP5, MTRF1L, DDX23, RBBP4, NFE2L3, P2RX4, CYP2C9, ADAMTS3, PKIA, DICER1, IBTK, RBM34, NUP210, CCL4, RBBP6, KMO, TSR1, CORT, CSRP1, PIM1, ZNF134, FEZ1, CST3, MDN1, ROR1, SEMA5A, KLF10, H3C4, TRAF6, PHACTR2, PRKAR2B, ACSL3, EIF4A1, PPP1R15A, NR1H3, ADIRF, CYP2J2, CLEC11A, SHB, MYO18A, PTGDS, ZNF267, HERPUD1, NEO1, SORBS2, MCM2, TES, PLCH1, CSPG4, RPGRIP1, CYP2A6, CXCL12, ZNF254, TELO2, PDK3, CPQ, SOCS3, NR1D2, CSNK1G2, MICAL2, RSBN1, NMT1, CHML, BTG2, AKR1C3, ABL2, JUNB, PEX11A, PTK7, AKAP8L, SEC13, PFDN4, TRPC6, COBLL1, RAB5B, GRM1, CDK16, CSN1S1, MALT1, WDR43, ATP2C1, HAUS3, THBS2, EFCAB14, GTF2H3, ATP1B3, CYP7B1, FLI1, POSTN, PXDN, TAOK3, NPFF, ZNF177, CCNE2, CASR, PIK3CD, GLB1, KANK1, DUSP2, NFE2L2, PLCB3, TFF1, CAPN9, TIMM17B, ACTN1, BRDT, TPP2, DTNA, VAMP4, TGM4, PIAS3, OTC, TNNT2, IFRD2, MYBPC1, UBE2L3, MDFIC, ESRRG, PPBP, ID2, DCAF1, ITPKC, CDC25A, CUX2, IL2, C4BPB, LTBP2, SOCS2, UBE2E1, GUCY1A1, GPAA1, TBC1D12, CD180, SSX1, NBAS, CREM, BLMH, FECH, ENOX2, LOC102724197, PPP3CC, SYNCRIP, DDX3X, TESK1, KLF6, GYG2, EIF3A, PF4, RALB, HIRIP3, RGPD8, PNO1, CLGN, ELF3, AAK1, TBC1D31, RAPGEF4, CPOX, RAB3B, PTGFR, ILF3, IGF2R, EPHX2, LEF1, THSD7A, CRK, SCGB2A2, NUP42, LRRFIP1, MAP3K10, YBX3, KRT5, TGDS, TK1, SUSD5, LRP2, HERC3, SMG1, CDH12, MYL9, MC1R, DCAF4, EAPP, SREK1, ISG20, SP100, GUSB, GABPB1, ATP2B4, SSNA1, PAWR, ACO1, BIN1, HYAL3, GPER1, SFRP4, CCP110, SIGLEC7, APOBEC3C, ADH1A, CNOT9, C7, RAD23B, CASP9, SEMA3C, RABEP1, RACK1, IFI27, AMD1, CASP10, ABHD3, IL27RA, TGOLN2, ADAM9, JAKMIP2, GSDME, PIWIL1, NFIB, LDLRAD4, TMEM97, GLI1, ELAC2, GABBR2, DES, SMN1, LY6G6D, CCNG1, ZNF266, SKIC3, LYPD3, BMAL1, ADK, MPDU1, ALDOC, AGAP1, CLCN4, ITGAV, NR1H4, ATG5, CYRIA, LRIG1, SGSH, MANBA, TTC4, ZNF148, BCL9, LCN2, PDLIM5, SERPINI1, SLC7A1, FLNA, MDM2, TGM2, HES2, CBS, CD302, F3, GLRX, SI, CPSF6, TBC1D2B, PLPP2, LPCAT4, GSTT2, POLR3C, MTERF1, KCNQ1, NUDT4, GRIK1, ABRAXAS2, MACIR, PRG4, ABCA1, SLC24A1, PTTG1, PLA2G2A, WWP1, GGA3, PEX5, PER1, NEDD9, NR4A2, CMA1, HTN3, AP3M2, CNN1, PDIA5, TIPARP, RFPL3, TBC1D22A, N4BP2L2, NFAT5, GSTA4, HMGCS1, ZNF154, TMCC1, PTN, EMP1, TMPRSS15, NEFL, UBE2N, STX16, PNLIP, DAZL, ELOVL2, ADGRV1, TOP6BL, ITGA5, SMOX, CZIB, GGA2, USP46, ENPP4, FXYD3, TXK, GAGE6, BTD, TMEM158, NAPG, AFDN, YTHDC2, TFPI, FAP, CFLAR, SOCS1, IL6, GABRR1, ORC4, SLC25A11, CALCR, GC, RASSF1, B4GALT1, SREK1IP1, CD38, PPP1R8, MLF1, ENTREP1, RPP14, ERG, MFHAS1, NOL4, MAP2K3, CD164, GDF15, BTBD3, CYLC1, IL12A, UROS, CNKSR2, CTR9, PTP4A1, SNTA1, DCAF7, TTK, VPS13A, CHD1, IGFBP6, PROX1, PPP2R2A, GADD45G, KPNA5, KLRK1, SMAD2, PLIN2, KCNN4, SMTN, IER2, EHHADH, SLC4A4, CCK, IDS, PIGA, UBE2E3, NUAK1, SLC25A14, CPD, OLFM1, ICAM1, MPPED2, CHSY1, IFI44L, IL6ST, GMDS, NDEL1, GALNT18, COL5A2, PPFIA3, IQGAP2, AKAP6, CBFA2T3, BAMBI, MED6, MNAT1, RHOBTB3, SPIDR, LDOC1, HOXC6, MUC1, GSTM1, TNFAIP6, SLC16A5, PTPRD, NR4A1, SNRK, CST6, APP, DPP4, STK39, DNAJC11, ALDH1A2, RIPOR2, BUB1, SLC37A4, ANPEP, AZGP1, RARA, IRS1, INPP4A, ICE1, MRPS12, GADD45B, ATF3, BMI1, ADRA2C, PCLAF, ZNF7, SLC9A6, ECM2, TLR3, CFHR2, CDH5, CAD, IGF1, XPO6, PLA2G4C, MOAP1, MSH2, CAMTA2, SLC12A2, UGT2A1, ARHGEF5, NELFB, UGT2B11, SLC5A6, BCAS1, PDZRN3, SETBP1, FAM171A1, MCF2L2, CACNA1B, KCNC3, CASK, JAG1, NCSTN, FOLH1, RUSC1, TMEM131, TRIB2, DPT, ABCC8, GALK2, CFD, RFC3, GAS1, HRC, CYP2C19, RUVBL1, DNM3, CREB3L1, CLU, ST18, ARHGAP32, PRPF4, UBE2B, CAPN5, LAMP2, ZNF536, ABAT, FGFR2, MAPKAPK3, GOLGA3, SLC19A1, POLR2K, LDB1, PDE8B, ZNF230, FUT8, MYH11, CDK7, WNK1, PAGE4, CD53, ITPR3, BAZ1B, PCGF3, IL16, ABCD2, PRUNE1, PRDM2, CACNA1D, PLA2G7, EPHB6

Column: 1471-2407-14-244-S13.pdf-0-Antibody
Caption: were demonstrated to be highly similar to those seen in previous publications (Additional file **13**)  Additional file 13: Table S12Control tissues used in immunohistochemistry assays  Click here for file
Genes (29): PAGE4, EI24, CD34, TP53, CHMP1A, PTEN, ACP3, HES6, SYP, ADAM9, ALDH1A2, CD44, PLIN2, MAP4K4, HMMR, IGF1, HAS2, HOXC6, GADD45B, CHGA, HYAL1, ENO2, SIAH2, SPP1, CASR, SOX9, MKI67, CCND1, SMAD4

Column: 1471-2407-14-244-S12.pdf-0-Gene
Caption: in Additional files 1, 2, 3, 4, 5, 6, 7, 8, 9, 10, 11, **12**  Additional file 12: Table S11Composition of the final 11-gene model validated in the Lapointe et al. dataset  Click here for file
Genes (11): GADD45B, HOXC6, PLIN2, ADAM9, ACP3, ALDH1A2, PAGE4, CASR, IGF1, IQCK, CCPG1

Column: 1471-2407-14-244-S15.pdf-0-Variable
Caption: of the two runs, and 8.8-11.8% were missing tissue for both runs (Additional file **15**)  Additional file 15: Table S13Reproducibility of assay methods given by N (%) patients for each combination of missing/observed for two independent runs and the correlation coefficients when data were observed in both runs  Click here for file
Genes (6): CD44, HMMR, HAS2, HYAL1, SMAD4, CCND1
